Paper: PMC9338269
Gene lists read by software from the paper's tables and supplementary files (Rummagene). Names were converted to human gene symbols, whatever the organism studied; row order is not kept.

Column: 41598_2022_16164_MOESM1_ESM.docx-13-Unnamed_0
Caption: Upper Palaeolithic sequences in the North Caucasus area (Fig. 1, see SI, Supplementary Figs. **S1**)  Supplementary Information 1
Genes (11): MT-ND6, MT-ND4L, MT-ATP6, MT-ATP8, MT-ND4, MT-ND5, MT-ND2, MT-ND1, MT-ND3, C2, MT-CYB

Column: 41598_2022_16164_MOESM2_ESM.xlsx-Neand_0_1-Unnamed_6; 41598_2022_16164_MOESM2_ESM.xlsx-polym_2Neand-Unnamed_8
Caption: 0.02% and are absent in all other archaic humans (Supplementary Fig. S8, Supplementary Table **S6**)  Supplementary Information 2
Genes (13): MT-ND3, MT-CO2, MT-CO3, MT-ND1, MT-ND5, MT-CO1, MT-ATP6, MT-ND2, MT-ND4, MT-ND6, MT-ATP8, MT-ND4L, MT-CYB
